Source: Rummagene, which extracts columns of genes from supplementary tables. Genes are given as human symbols even where the study used another organism, and not in the table's order.

Genes (6): GCKR, HSD17B13, MBOAT7, MTARC1, PNPLA3, TM6SF2
Column: v1.xml-Table_1-Gene

Paper: PMC10167543
